Paper: PMC6749091
Source: Rummagene, which extracts columns of genes from supplementary tables. Genes are given as human symbols even where the study used another organism, and not in the table's order.

Column: fnmol-12-00212.nxml--Genes
Caption: 2% agarose gels for 30 min. RT-PCR was performed with the primers listed in **Table 2**  Primer listExogenous genes (RPE65-hiPSCs) for RT-PCROCT4SOX2KLF4SV40LTORIPEBNA-1miR-302-367GAPDHEnogenous genes (RPE65-hiPSCs) for RT-PCRNANOGGenes (retinal differentiation and RPE cells) for Q-PCRPAX6VSX2MITFRXRPE65CRALBP
Genes (11): GAPDH, KLF4, MITF, NANOG, PAX6, POU5F1, RAX, RLBP1, RPE65, SOX2, VSX2
